Source: Rummagene, which extracts columns of genes from supplementary tables. Genes are given as human symbols even where the study used another organism, and not in the table's order.

Genes (5): MBNL2, GBF1, DLG2, SNCA, MCCC1
Column: JCMM-24-8744-s005.doc-1-Candidate_Gene
Caption: rs4771268, rs11610045, rs2248244, rs12528068, rs2904880 and rs1450522. Details of primers are described in Table **S1**  Table S1‐S7  Click here for additional data file

Paper: PMC7412680
